Paper: PMC3092370
Source: Rummagene, which extracts columns of genes from supplementary tables. Genes are given as human symbols even where the study used another organism, and not in the table's order.

Column: v1.xml-Table_4-Name
Genes (60): ADM ADORA2B ATF3 BDNF BPI C1QA CA4 CCN2 CNMD CNP COL3A1 CSF1R CTSS CXCR4 DCN EDN3 EFEMP1 EGFR EPHB3 F3 FBLN1 FBN1 FGFR2 FLT1 GNAQ GRIA4 ICAM1 IDH1 IL15 ITGA11 ITGAV ITGAX KITLG LAMC2 LTBP2 LUM MICALL1 MMP9 MMRN1 MSR1 NPPB PDE4D PDE5A PDE9A PDGFRA PDPN PLA2G4A PPBP PPL SELL SELP SERPINE1 STC1 TGFBR2 TGFBR3 THBS1 TLR4 VCAN VTN VWF
